Gene lists read by software from the paper's tables and supplementary files (Rummagene). Names were converted to human gene symbols, whatever the organism studied; row order is not kept.

Genes (2026): AASS, ABCA1, ABCB1, ABCB4, ABCD3, ABCD4, ABCE1, ABCG1, ABHD10, ABITRAM, ABLIM1, ABRAXAS1, ABRAXAS2, ACAD10, ACADSB, ACBD3, ACOT2, ACP1, ACSM3, ACSS1, ACTN1, ACVR2A, ACYP2, ADA, ADAM19, ADAM23, ADAM28, ADGRD1, ADO, AEN, AFF1, AFF3, AFF4, AGBL2, AGGF1, AGL, AGO1, AGO2, AGPAT4, AGPAT5, AHCY, AIDA, AIMP1, AIRIM, AK3, AKAP17A, AKAP6, AKIRIN2, AKTIP, ALDH5A1, ALG10B, ALG12, ALKBH2, ALOX5, AMD1, AMER1, AMIGO1, AMN, AMN1, AMOT, AMZ1, ANAPC13, ANAPC16, ANKAR, ANKRA2, ANKRD10, ANKRD26, ANKRD46, ANKRD49, ANO9, ANP32A, AP1AR, AP1B1, AP1S3, AP3B1, AP3S2, APBA3, APBB2, APEX1, APLP2, APOBEC3G, APOL3, APOL4, APOLD1, APOO, APPBP2, APPL1, APRT, ARAP2, ARG1, ARHGAP20, ARHGAP22, ARHGAP32, ARHGAP39, ARHGEF19, ARHGEF7, ARHGEF9, ARID1B, ARK2N, ARL5B, ARL6, ARMC1, ARMH1, ARMH3, ARRDC2, ARRDC3, ARRDC5, ASAH2B, ASB13, ASB14, ASB7, ASH2L, ASNSD1, ASTE1, ATAD5, ATF4, ATF7IP, ATG4C, ATIC, ATL1, ATOSA, ATP10D, ATP23, ATP2C1, ATP6V0A1, ATP6V1E2, ATRIP, ATXN7L3B, AUTS2, AXIN2, B3GNT2, BACH2, BASP1, BAZ2A, BBIP1, BBS10, BBX, BCAP29, BCL10, BCL11A, BCL2, BCL7A, BCOR, BCS1L, BET1, BEX2, BEX4, BICD2, BIN2, BIRC3, BLCAP, BLOC1S2, BLOC1S4, BNIP3, BOD1, BOD1L1, BOLA1, BORA, BRD8, BRIX1, BRPF1, BRWD1, BTBD3, BTF3, BTF3L4, BTG1, BTG2, BTLA, BYSL, C11orf71, C12orf42, C12orf60, C12orf75, C14orf39, C16orf86, C17orf100, C19orf18, C19orf25, C1GALT1, C1QL3, C1QTNF6, C1orf115, C1orf162, C1orf56, C20orf96, C2CD2, C2CD5, C3orf38, C4orf46, C5, C5orf22, C5orf63, C6orf120, C8orf33, CA13, CA5B, CACYBP, CAMK2G, CAND1, CAPRIN1, CARMIL2, CARS2, CASD1, CASK, CASP2, CASP4, CBFA2T2, CBLL1, CBLN3, CBX3, CCDC106, CCDC117, CCDC137, CCDC174, CCDC191, CCDC200, CCDC32, CCDC59, CCDC6, CCDC62, CCDC71, CCDC77, CCDC88C, CCL28, CCM2, CCNB2, CCND2, CCNE2, CCNG1, CCNQ, CCNYL1, CCR7, CCT2, CCT6B, CCT8, CD1A, CD200, CD24, CD2AP, CD37, CD38, CD40, CD44, CD5, CD55, CD59, CD6, CD69, CD79B, CD83, CD9, CD96, CDC23, CDC25B, CDCA7L, CDHR3, CDK6, CDK7, CDKN2AIP, CDNF, CEACAM21, CECR2, CENPH, CENPQ, CENPX, CEP120, CEP128, CEP135, CEP20, CEP290, CEP68, CEP85L, CEPT1, CETN3, CFAP20, CFAP251, CFAP45, CFL2, CGAS, CGGBP1, CHCHD4, CHCHD6, CHD1L, CHD9, CHI3L2, CHL1, CHMP2B, CHMP7, CHTF18, CILK1, CIRBP, CLCN4, CLEC17A, CLEC2B, CLIC4, CLK4, CLMB, CLMN, CLNS1A, CLPX, CLTCL1, CLVS1, CMAS, CNKSR2, CNN3, CNOT10, CNOT12, CNOT7, CNOT8, CNR1, CNR2, CNST, CNTNAP2, COA1, COIL, COL19A1, COL6A2, COL9A1, COMMD6, COPRS, COQ5, COQ8A, COQ8B, COQ9, CORIN, CORO2B, COX11, COX16, COX18, COX4I1, COX7A2, COX7A2L, COX7C, CPSF7, CPT2, CR1, CR2, CRB2, CREB3L2, CREB3L4, CREBRF, CRIP3, CRKL, CROCC, CROT, CRTC1, CRYBG3, CSE1L, CSNK1G3, CSTF1, CTCF, CTDSP2, CTDSPL2, CTNND1, CTSF, CTU1, CUBN, CUL1, CUL4B, CUTC, CXCL16, CXCR4, CXCR5, CXXC5, CXorf38, CXorf65, CYB5A, CYB5R1, CYP2J2, CYP2R1, CYTH3, DACH2, DACT1, DARS1, DAZL, DCAF17, DCK, DCLK2, DCLRE1B, DCP1B, DDAH1, DDHD2, DDR1, DDX20, DDX6, DEGS1, DENND2D, DERL3, DESI2, DET1, DGKA, DHX32, DHX33, DHX34, DHX40, DHX57, DICER1, DIP2B, DIP2C, DIPK1A, DIPK1B, DIS3, DKC1, DLEU7, DLGAP3, DMAC1, DMRTC1, DMRTC1B, DNAH11, DNAH12, DNAH6, DNAJA3, DNAJB1, DNAJB9, DNAJC16, DNAJC19, DNAJC30, DNM2, DNMT3L, DOCK9, DPEP2, DPH2, DPH5, DPPA4, DPY19L3, DPY19L4, DPYD, DRAM2, DRG1, DSTYK, DTL, DTNBP1, DTX4, DUS4L, DUSP11, DUSP6, DYRK2, DYRK4, DZIP1, DZIP3, E2F5, EAF2, EAPP, EBAG9, EBPL, ECHDC1, ECHDC3, ECSIT, EDEM1, EEF1A1, EEF1B2, EEF1D, EFCAB12, EFL1, EGLN3, EHBP1, EIF2AK3, EIF2AK4, EIF2D, EIF2S1, EIF2S3, EIF2S3B, EIF3E, EIF3H, EIF3M, EIF4A2, EIF4E3, EIF5A, EIF5A2, EIF5AL1, ELOA, ENAH, ENAM, ENDOV, ENG, EPB41, EPB42, EPHB4, EPHX1, EPM2A, EPPK1, ERBB2, ERCC4, ERGIC1, ERLIN2, ERO1A, ERP27, ESD, ESR2, ETAA1, ETFRF1, ETS1, EVL, EXO5, EXOSC2, EXOSC8, EYS, FAABTP, FAAP24, FADD, FADS3, FAM107B, FAM111A, FAM111B, FAM114A2, FAM117A, FAM117B, FAM153A, FAM169A, FAM177B, FAM204A, FAM216A, FAM220A, FAM227B, FAM234B, FAM241A, FAM32A, FAM3A, FAM53A, FAM76B, FAM81A, FAM8A1, FAN1, FANCB, FANCF, FASTK, FASTKD2, FAU, FBH1, FBXL4, FBXO25, FBXO28, FBXO48, FCER2, FCF1, FCGBP, FCRL1, FDX1, FEM1B, FGFR1OP2, FIG4, FIRRM, FKBP15, FKBP2, FKBP9, FLI1, FLOT2, FLT1, FMN1, FNBP1L, FNDC3B, FOCAD, FOXO1, FOXO4, FOXP1, FPGS, FRAT2, FRS2, FRS3, FRY, FSAF1, FUNDC1, FXR1, FXYD5, GAB1, GABPA, GABPB1, GABRB3, GADD45B, GALM, GALNS, GALNT2, GALNT6, GALNT8, GAMT, GAPT, GAR1, GATB, GBP4, GCA, GCNT1, GEMIN4, GEMIN5, GEMIN6, GGCT, GGH, GID4, GIMAP2, GINS2, GK, GKAP1, GLCCI1, GLCE, GLRX5, GLYATL1, GLYATL1B, GM2A, GMFG, GNA12, GNB4, GNG7, GNGT1, GNL3, GNPDA2, GNPNAT1, GOLM2, GORAB, GPBP1, GPC2, GPC4, GPM6A, GPR137, GPR155, GPR157, GPR160, GPR75-ASB3, GPX1, GPX7, GRAMD1A, GRB14, GRK5, GRK6, GRSF1, GSKIP, GSPT2, GSR, GSTA4, GTF2A1, GTF2E1, GTF2H1, GTF2H5, GTF3A, GTF3C4, GUCA1B, GUCD1, GVQW3, GYPC, H1-10, H4C11, H4C14, HACD4, HAL, HAPLN3, HARBI1, HAUS1, HAUS6, HBP1, HDAC2, HDAC9, HDDC2, HDHD5, HDIP1, HEATR4, HEBP2, HECTD4, HELQ, HEMK1, HGSNAT, HHEX, HIF1A, HINT1, HIP1, HIP1R, HIVEP2, HK2, HLA-DMB, HLA-DOB, HLTF, HLX, HMCES, HMG20A, HMGN2, HMGN5, HNRNPA1L2, HNRNPH2, HNRNPK, HNRNPLL, HOMER2, HOOK1, HPSE, HS3ST1, HS3ST4, HS6ST1, HSBP1L1, HSD17B11, HSD17B4, HSDL1, HSF2, HSF5, HSPA14, HSPA4L, HTRA2, HVCN1, HYCC1, ICAM2, ICE2, IDH1, IDH2, IFI16, IFIH1, IFNAR1, IFT22, IFT74, IGFBP4, IGLL5, IL11RA, IL13RA1, IL15, IL1RAP, IL23A, IL2RA, IL3RA, IL4R, IL6, IL6ST, IL7R, IMMP1L, IMP4, IMPACT, IMPDH2, INF2, ING4, INIP, INO80, INTS10, INTS5, INTS8, IP6K2, IPO5, IPO7, IRAK2, IRAK3, IRF1, IRF2BPL, IRF8, IRS2, ISCA2, ITGA6, ITGB3BP, ITM2A, ITM2B, ITPKB, ITPR1, JAGN1, JAK1, JAK3, JAKMIP2, JARID2, JUP, KANSL1L, KARS1, KAT14, KAT2B, KAT6A, KATNBL1, KBTBD2, KCNA3, KCNAB2, KCNG1, KCNH8, KCNIP2, KCTD18, KCTD3, KDM4C, KDM5B, KDM7A, KDM8, KHDRBS2, KHNYN, KIAA0040, KIAA0753, KIAA1143, KIAA1586, KIAA1671, KIAA1958, KICS2, KLC4, KLF5, KLF9, KLHDC10, KLHDC2, KLHL14, KLHL21, KLHL22, KLHL27, KLHL36, KLHL6, KLHL8, KPNA5, KPNB1, KRABD4, KRCC1, KRTAP4-11, KTN1, L3HYPDH, L3MBTL4, LAIR1, LAMC1, LAMP3, LARGE2, LARP1, LARS1, LAS1L, LCK, LCMT2, LDOC1, LEF1, LEKR1, LEMD3, LENG1, LGALS9, LGALS9B, LGALS9C, LGR4, LHFPL2, LHFPL3, LIAS, LIG1, LIG4, LIMD2, LIMK2, LIN9, LIPT2, LLPH, LMBR1L, LMLN, LMO2, LMO7, LNX2, LOC102724023, LRATD2, LRCH1, LRPPRC, LRRC36, LRRC37B, LRRC8D, LRRN2, LSM10, LSM14B, LSM5, LSR, LST1, LTA, LTA4H, LTB, LYAR, LYN, LYRM2, LYRM7, LYST, LZIC, LZTFL1, MAD2L1, MAD2L1BP, MAFK, MAGED4, MAGED4B, MAGEE1, MAGEH1, MAGOHB, MALSU1, MAML2, MAML3, MANF, MAP10, MAP2K4, MAP3K1, MAP3K13, MAP3K21, MAP3K5, MAP4K4, MAP4K5, MAPK1, MAPK13, MAPKAPK2, MARCKS, MARCKSL1, MARF1, MAT2B, MATN2, MAU2, MAX, MBD4, MBLAC2, MBNL2, MBTPS1, MCEE, MCF2L, MCFD2, MCM2, MCM7, MCTP2, MECOM, MED10, MED18, MED22, MED30, MED31, MED9, MEGF11, MEGF6, METAP1D, METAP2, METTL16, METTL21A, METTL26, METTL4, METTL5, METTL8, MEX3C, MFF, MFN1, MFNG, MGAT1, MGAT5, MIA3, MIB1, MICAL3, MICB, MICU3, MID1IP1, MIEF2, MIGA1, MILR1, MIS12, MIS18A, MLLT3, MLXIP, MMAB, MMADHC, MMD, MME, MMP11, MMP17, MND1, MOAP1, MOB3B, MOCS2, MOCS3, MORC3, MOSPD1, MPI, MPLKIP, MPP1, MPP7, MRE11, MRFAP1, MRFAP1L1, MRPL14, MRPL15, MRPL3, MRPL32, MRPL37, MRPL50, MRPL57, MRPS23, MRPS33, MRPS35, MRRF, MRTFB, MRTO4, MSANTD4, MSH2, MSI2, MST1, MTCL1, MTF2, MTFR1, MTHFD1L, MTHFD2L, MTM1, MTMR1, MTNAP1, MTRF1L, MVB12B, MYBL1, MYC, MYH3, MYL5, MYO18A, MYO1B, MYO1E, MZB1, N4BP3, NAA30, NACA, NAIF1, NAP1L1, NAPB, NARS2, NAT10, NBEA, NCF1, NCK1, NCK2, NDC1, NDE1, NDRG2, NDUFAF4, NDUFAF6, NDUFV3, NECAP2, NECTIN1, NECTIN3, NEIL2, NEK4, NEK7, NEK9, NELFCD, NFAM1, NFATC3, NFE2L3, NFKB1, NFKB2, NFKBIA, NFKBIB, NFKBID, NFKBIE, NFKBIZ, NFYA, NFYB, NHSL2, NIBAN3, NKAPD1, NKIRAS1, NLE1, NLRC3, NLRP1, NMNAT1, NMNAT3, NOA1, NOAZFP, NOB1, NOD1, NOL11, NOL6, NOL7, NOL8, NOP53, NOPCHAP1, NOXA1, NOXRED1, NPAT, NPM1, NPM3, NR2C2AP, NRBF2, NRIP1, NSA2, NSD3, NSFL1C, NSL1, NSMCE1, NSMCE4A, NSUN5, NSUN7, NT5C3A, NT5E, NTPCR, NUAK2, NUCB2, NUCLEOLIN, NUDCD1, NUDCD2, NUDCD3, NUDT12, NUDT16L1, NUDT21, NUDT3, NUFIP1, NUMB, NUP155, NUP35, NUP37, NUP88, OAF, OARD1, OBSCN, OCIAD1, OCIAD2, OCRL, OLA1, OLFM3, OR13A1, OR2L13, ORC3, ORC4, ORC5, OSBPL1A, OSTC, OVGP1, OXLD1, P2RY10, P2RY8, PABPC1L, PACS1, PAIP1, PAIP2B, PALB2, PALD1, PAN2, PAPOLA, PAPOLG, PARD6B, PARP14, PARP6, PARP8, PARVB, PARVG, PATJ, PATL2, PATZ1, PAWR, PAXX, PCBP2, PCED1A, PCGF5, PCMTD1, PCMTD2, PCNP, PCNX2, PDCD10, PDCD4, PDE3B, PDE4B, PDE4DIP, PDE7B, PDIA5, PDIK1L, PDK1, PDK4, PDP1, PDP2, PDRG1, PECAM1, PECR, PEG10, PELI1, PELI2, PEMT, PES1, PEX11G, PEX39, PFDN4, PFKFB2, PGAM5, PGAP2, PGBD2, PGBD4, PHB2, PHC1, PHC3, PHETA1, PHF10, PHF14, PHF3, PHKA2, PHLDB2, PIBF1, PICK1, PIK3C2B, PIK3CA, PIK3CG, PIK3IP1, PIM1, PIM2, PIM3, PIP4P1, PITPNM2, PKHD1L1, PKNOX1, PKP4, PLA2G10, PLCG1, PLCH2, PLCL2, PLCXD2, PLEKHA1, PLEKHA2, PLEKHA4, PLEKHA6, PLEKHG1, PLK2, PLXNA1, PLXNA2, PMAIP1, PMEPA1, PMFBP1, PMS1, PMS2, PNKD, PNPLA2, PNPLA4, PNPLA7, PNRC1, PNRC2, POLA2, POLD1, POLE3, POLI, POLR1D, POLR2D, POLR2M, POLR3D, POMGNT2, PON2, POU2AF1, PP2D1, PPAT, PPCS, PPFIBP1, PPIF, PPP1R12B, PPP2R3B, PPP4R2, PPTC7, PQBP1, PRCP, PRDM4, PRDM8, PRICKLE1, PRKAB2, PRKCB, PRKG1, PRMT6, PRPF39, PRPS1, PRPS2, PRR12, PRR3, PRR5L, PRRC1, PRRC2B, PRUNE1, PRUNE2, PSD3, PSD4, PSEN2, PSMA1, PSMA4, PSME1, PSME4, PSMG3, PTAR1, PTCD2, PTDSS1, PTEN, PTER, PTK2B, PTK6, PTPDC1, PTPRK, PTPRN2, PTRH2, PUS7, PUS7L, PWP1, PWP2, PWWP2A, PYROXD2, QKI, QRSL1, QTRT2, R3HDM4, RAB11A, RAB11FIP2, RAB11FIP4, RAB39B, RAB3IP, RAB5A, RABL2A, RACK1, RAD21, RAD23B, RAD51AP1, RAD9A, RALA, RALB, RALGAPA2, RANBP10, RAPGEF2, RAPGEF5, RASA2, RASA4B, RASAL2, RASSF3, RAVER2, RB1CC1, RBBP6, RBL2, RBM11, RBM17, RBM26, RBM28, RBM41, RBM43, RBM8A, RBMS1, RBMX2, RC3H1, RCAN3, RCL1, RCN2, RCSD1, RDH14, RECQL5, RELB, REST, RETREG1, RETREG3, RFC1, RFC3, RFC4, RFC5, RFK, RFXAP, RGL2, RGP1, RGS12, RGS7, RHBDD1, RHOBTB1, RHPN1, RIMOC1, RIOK1, RIPOR2, RMND5A, RNASE6, RNASEH2B, RND1, RNF157, RNF212, RNF214, RNF24, RNF26, RNF41, RNF44, RNF6, RNFT2, RNGTT, RP9, RPA3, RPAIN, RPAP1, RPGRIP1L, RPL10, RPL10A, RPL13, RPL13A, RPL18A, RPL21, RPL22, RPL22L1, RPL23, RPL24, RPL26L1, RPL27, RPL28, RPL29, RPL3, RPL30, RPL31, RPL34, RPL35, RPL37, RPL37A, RPL38, RPL39, RPL5, RPL7, RPL7L1, RPL8, RPL9, RPLP0, RPP38, RPRD2, RPS12, RPS13, RPS15A, RPS17, RPS18, RPS19, RPS2, RPS20, RPS21, RPS23, RPS24, RPS25, RPS27, RPS27A, RPS29, RPS3A, RPS5, RPS6, RPS7, RPS8, RPS9, RPSA, RPTOR, RPUSD1, RPUSD2, RRAGA, RRAGB, RRAS2, RRM2B, RRP15, RRP9, RRS1, RSBN1, RSL1D1, RTL6, RTN4IP1, RTP4, RUBCNL, RUFY3, RUNDC1, RUSF1, RWDD2A, RXYLT1, S1PR1, S1PR4, SAMTOR, SAV1, SAYSD1, SBF1, SCAI, SCD, SCGB2B2, SCN2A, SCN4A, SCO1, SCOC, SCRN3, SDAD1, SDK1, SDK2, SEC61G, SEC62, SEC63, SECISBP2L, SELENOF, SELP, SEMA3E, SERF1B, SERPINE2, SERPINI1, SERTAD2, SESTD1, SETD2, SETD7, SETDB2, SF3B3, SF3B6, SFR1, SFSWAP, SFXN2, SGCE, SGF29, SGK3, SGSM3, SH2B2, SH2D3A, SH3BP4, SH3GLB2, SH3PXD2A, SH3RF3, SH3YL1, SHISAL2A, SHMT2, SIDT1, SIKE1, SINHCAF, SIPA1L3, SIRT1, SIRT5, SKAP1, SKIL, SKP2, SLAIN1, SLC12A6, SLC13A5, SLC14A1, SLC15A4, SLC16A11, SLC16A13, SLC16A7, SLC16A9, SLC18B1, SLC19A1, SLC22A5, SLC23A1, SLC25A15, SLC25A25, SLC25A28, SLC25A30, SLC25A40, SLC25A46, SLC26A2, SLC27A5, SLC2A1, SLC2A5, SLC35F1, SLC35F2, SLC37A4, SLC39A10, SLC39A4, SLC39A8, SLC43A1, SLC44A1, SLC45A3, SLC6A3, SLC8B1, SLC9A7, SLF1, SLK, SMAD3, SMAD4, SMAD7, SMAP2, SMARCAD1, SMARCB1, SMARCE1, SMCR8, SMG7, SMIM11, SMIM15, SMIM19, SMIM8, SMNDC1, SMYD2, SMYD5, SNAP47, SNAPC1, SNAPC3, SNRK, SNRPB2, SNRPE, SNRPF, SNRPG, SNRPN, SNUPN, SNX10, SNX2, SNX22, SNX29, SOBP, SOCS5, SORBS3, SORD, SOS2, SP1, SP100, SP140L, SPAG6, SPART, SPIDR, SPINK2, SPINT1, SPMIP4, SPOCK2, SPON1, SPPL2B, SPRY1, SPRYD7, SPSB1, SQOR, SRFBP1, SRP72, SRP9, SRR, SRSF3, SRSF8, SSR1, SSTR3, ST18, ST6GALNAC3, STAG2, STAM, STAP1, STARD10, STARD7, STAT2, STEAP1B, STK17A, STK25, STK33, STK40, STMN1, STMN3, STN1, STOM, STOML1, STRADB, STRBP, STT3B, STX17, STX3, STYX, SUPT20H, SV2C, SVIL, SVIP, SWAP70, SWSAP1, SYBU, SYCP1, SYDE2, SYN3, SYNGAP1, SYNGR1, SYNPO2, SYNRG, SYT17, TAB1, TACC3, TACO1, TAF15, TAF1A, TAF1D, TAF4, TAF4B, TAF7, TANC1, TAPBP, TAPBPL, TAPT1, TARS3, TASOR2, TBC1D14, TBC1D28, TBC1D2B, TBCEL, TBL2, TBPL1, TBXA2R, TCAF2, TCEAL1, TCEAL8, TCEANC2, TCF19, TCF20, TCL1A, TCP11L2, TCTN1, TEAD2, TEFM, TELO2, TESK2, TET3, TEX10, TEX14, TEX2, TFAM, TFAP4, TFDP2, TG, TGFBR2, TGIF1, THAP1, THNSL2, THOC3, THRAP3, THRB, TICAM1, TIFA, TIGD2, TIMELESS, TIMM21, TIMM8A, TIMP2, TIPARP, TIPIN, TIPRL, TJAP1, TJP1, TJP3, TKFC, TLE2, TLE4, TLK1, TLR4, TM2D3, TMEM106B, TMEM123, TMEM131L, TMEM134, TMEM164, TMEM167A, TMEM192, TMEM209, TMEM220, TMEM243, TMEM25, TMEM260, TMEM263, TMEM38A, TMEM39B, TMEM63A, TMEM68, TMEM69, TMEM71, TMEM79, TMEM87B, TMEM9, TMLHE, TMPO, TMSB15B, TNFAIP3, TNFAIP8, TNFRSF10A, TNFRSF10D, TNFRSF18, TNFRSF21, TNFSF10, TNFSF8, TNK1, TNPO1, TOB2, TOE1, TOMM34, TOMM70, TOP6BL, TP53, TPCN1, TPK1, TPRKB, TPST1, TPT1, TRABD2A, TRAF3IP2, TRAF5, TRAIP, TRAPPC14, TRAPPC5, TRDMT1, TREML2, TREX1, TRIB2, TRIM21, TRIM23, TRIM28, TRIM58, TRIM73, TRIM74, TRIP11, TRMT10C, TRMT1L, TRMT2B, TRMT61A, TRPM2, TRUB1, TRUB2, TSEN15, TSPAN13, TSPAN5, TSPAN9, TSPYL4, TSPYL5, TSR2, TSSK6, TTC12, TTC27, TTC32, TTC33, TTC5, TTC7A, TTF1, TUB, TUBA1A, TUBD1, TUBE1, TUBGCP3, TUNAR, TVP23B, TWF1, TWNK, TXNIP, TXNL1, TZMP1, UACA, UAP1L1, UBE2D1, UBE2E1, UBE2O, UBE2R2, UBIAD1, UFL1, UFM1, UGT2B15, UGT8, UHRF1, UIMC1, UMPS, URB1, URB2, URGCP, USF3, USP1, USP27X, USP33, USP38, USP44, USP51, USP7, USP8, USPL1, UTP15, UTP20, UTP25, UTP6, UTRN, UXS1, VAMP4, VAPA, VAV3, VCL, VCPKMT, VENTX, VEZF1, VIPR1, VMA21, VPREB3, VPS37B, VPS41, VRK1, VSIG10L, WASHC3, WASHC4, WBP4, WDR11, WDR19, WDR27, WDR3, WDR4, WDR49, WDR5, WDR53, WDR64, WDR75, WDR86, WDR88, WDR89, WDSUB1, WDTC1, WFS1, WHAMM, WNT2B, WWC3, XKRX, XPNPEP3, XPO6, XYLT1, YAE1, YARS2, YBX3, YDJC, YIPF5, YPEL2, ZBED11, ZBED5, ZBTB10, ZBTB14, ZBTB16, ZBTB22, ZBTB26, ZBTB3, ZBTB41, ZBTB44, ZBTB5, ZC3H11A, ZC3H12A, ZC3H7B, ZC4H2, ZCCHC10, ZCCHC3, ZCCHC7, ZDHHC19, ZDHHC23, ZDHHC24, ZEB1, ZFAND1, ZFP2, ZFP3, ZFP36L1, ZFP36L2, ZFP62, ZFP82, ZHX2, ZHX3, ZIK1, ZKSCAN2, ZKSCAN4, ZMYM1, ZMYM3, ZNF101, ZNF107, ZNF132, ZNF134, ZNF135, ZNF155, ZNF160, ZNF165, ZNF180, ZNF181, ZNF195, ZNF202, ZNF225, ZNF227, ZNF230, ZNF235, ZNF24, ZNF253, ZNF256, ZNF257, ZNF260, ZNF264, ZNF268, ZNF273, ZNF274, ZNF275, ZNF280B, ZNF280D, ZNF281, ZNF302, ZNF318, ZNF319, ZNF320, ZNF329, ZNF33B, ZNF347, ZNF354A, ZNF354B, ZNF354C, ZNF383, ZNF391, ZNF395, ZNF397, ZNF404, ZNF415, ZNF416, ZNF418, ZNF426, ZNF43, ZNF436, ZNF444, ZNF461, ZNF470, ZNF471, ZNF48, ZNF485, ZNF496, ZNF501, ZNF502, ZNF507, ZNF510, ZNF516, ZNF518B, ZNF525, ZNF530, ZNF543, ZNF546, ZNF554, ZNF558, ZNF562, ZNF563, ZNF568, ZNF574, ZNF577, ZNF578, ZNF579, ZNF582, ZNF583, ZNF595, ZNF596, ZNF599, ZNF606, ZNF614, ZNF615, ZNF618, ZNF619, ZNF624, ZNF629, ZNF638, ZNF639, ZNF652, ZNF665, ZNF667, ZNF669, ZNF675, ZNF677, ZNF680, ZNF681, ZNF717, ZNF724, ZNF727, ZNF737, ZNF74, ZNF740, ZNF761, ZNF765, ZNF768, ZNF770, ZNF773, ZNF775, ZNF776, ZNF792, ZNF800, ZNF813, ZNF83, ZNF837, ZNF844, ZNF845, ZNF85, ZNF852, ZNF853, ZNF862, ZNF880, ZNF91, ZNF92, ZNHIT3, ZNHIT6, ZSCAN12, ZSCAN18, ZSCAN31, ZSWIM1, ZSWIM4
Column: Data_Sheet_1.XLSX-Data_file_S10-Unnamed_12
Caption: expression matrix of log2 expression values for pre-defined gene sets co-expressed in SLE datasets (**Supplementary Data File 1**)  Click here for additional data file

Paper: PMC8017342 (part 3 of 3)
